Paper: PMC8806593
Gene lists read by software from the paper's tables and supplementary files (Rummagene). Names were converted to human gene symbols, whatever the organism studied; row order is not kept.

Column: KBIE_12_1976712.nxml--Gene_Symbol
Caption: Expression Profiling Interactive Analysis (GEPIA) database (http://gepia.cancer-pku.cn/) [22], and related information was displayed in **Table 1**  The expression information of top 10 up-regulated genes in glioma via GEPIACDK4SEC61GTSPAN31RP11-698N11.2LANCL2MSMPDLL3MAR9EGFRRP11-231 C18.1
Genes (8): CDK4 DLL3 EGFR LANCL2 MSMP RTL9 SEC61G TSPAN31
